Gene lists read by software from the paper's tables and supplementary files (Rummagene). Names were converted to human gene symbols, whatever the organism studied; row order is not kept.

Genes (105): JMJD8 LRRC45 SNTG2 KIRREL1 LMTK1 WNT9A PPFIA4 TAFA5 CD7 PIM3 STUB1 CCDC78 NOTUM SPON2 CA4 METTL26 USP32 FGFRL1 LMF1 CACNA1H GRID1 DEAF1 TUBGCP6 CHTF18 ADORA1 KRT80 GNG13 RHBDL1 HDAC10 TMEM183A CCDC57 PDCD2 ERFE WNT3A RAC3 SSTR5 PTPN7 METRN PRSS38 FBXL16 MYBPH RHOT2 SELENOO KLHL30 CIAO3 TMEM80 MAPK11 NOSTRIN IL17REL LMNTD2 TRIM11 TTLL8 BAHCC1 DLL1 RAB40C PHRF1 OBSCN RASSF7 FSCN2 TRABD MCRIP2 LGR6 NDUFAF8 RPUSD1 LRRC56 ACTG1 TBP MAPK12 ASPSCR1 MYOG SLC16A3 GPS1 G6PC2 PLXNB2 CHRNA5 FASN PANX2 WDR90 TEPSIN BAIAP2 RFNG PSTPIP1 TNS3 ANTKMT WDR24 IDUA ADGRA1 HRAS ESPNL SLC38A10 CYB5R1 DENND6B HAGHL SOX8 DUS1L RNF212 ERICH1 DCXR MYLK3 CSNK1D WFIKKN1 SLC26A1 CEP131 CTBP1 TPO
Column: animals-09-00077-s001.xlsx-Genes-Genes_symbol
Caption: Click here for additional data file

Paper: PMC6466271
